Paper: PMC9810646
Source: Rummagene, which extracts columns of genes from supplementary tables. Genes are given as human symbols even where the study used another organism, and not in the table's order.

Column: 41598_2022_27273_MOESM1_ESM.docx-0-Gene; 41598_2022_Article_27273.nxml--Gene
Caption: We identified 8**1**  Supplementary Tables
Genes (12): ASH1L, ASTN1, CUL7, DNAH10, DYSF, ITPR1, KMT2C, LRP1, MEGF8, MYH11, MYH14, TTN

Column: 41598_2022_27273_MOESM1_ESM.docx-1-ZZEF1
Caption: We identified 8**1**  Supplementary Tables
Genes (31): BLTP3B, SLC12A5, SLC25A10, SLC38A10, SLC5A9, SLIT2, SMPD3, SORL1, SPTAN1, ST14, STT3A, SYNE1, TAB1, TBCD, TENM3, THBS3, TLL1, TMPRSS7, TOP1, TRAPPC10, TRIP12, TTC14, UBA7, UTP14A, VPS18, WDR59, WNK3, YIF1A, ZFHX4, ZNF112, ZNF583

Column: 41598_2022_27273_MOESM1_ESM.docx-1-ZSWIM8
Caption: We identified 8**1**  Supplementary Tables
Genes (31): BLTP3A, SLC12A2, SLC24A3, SLC36A2, SLC5A4, SLC9B1, SMG6, SORCS3, SPHKAP, SSRP1, STRN, SYNCRIP, TAAR5, TBC1D13, TENM2, THAP4, TLE4, TMPRSS15, TNS1, TRANK1, TRIO, TTBK2, TYROBP, USP7, VPS13C, WDR5, WNK2, YARS1, ZFC3H1, ZMYND8, ZNF574

Column: 41598_2022_27273_MOESM1_ESM.docx-1-ZSWIM6
Caption: We identified 8**1**  Supplementary Tables
Genes (31): SLC12A1, SLC24A1, SLC34A2, SLC4A3, SLC9A6, SMC1B, SORBS1, SPG7, SSH1, STRIP2, SVIL, SZT2, TARBP1, TENM1, THADA, TLE2, TMPRSS13, TNRC6C, TRABD, TRIM67, TTBK1, TYRO3, UGT1A1, USP6NL, VPS13B, WDR44, WNK1, XYLT2, ZEB2, ZMYM3, ZNF462

Column: 41598_2022_27273_MOESM1_ESM.docx-1-ZSCAN30
Caption: We identified 8**1**  Supplementary Tables
Genes (31): SKIC2, SLC22A7, SLC2A2, SLC4A2, SLC9A1, SMC1A, SON, SPEN, SRRM1, STRC, SV2B, SYT12, TAOK2, TEKT4, TGFBI, TJP1, TMEM8B, TNRC6B, TPM2, TRIM46, TSR1, TULP3, TUT7, UBR5, USP35, VIL1, WDR33, WFS1, XPO1, ZMIZ2, ZNF423

Column: 41598_2022_27273_MOESM1_ESM.docx-1-ZRANB1
Caption: We identified 8**1**  Supplementary Tables
Genes (31): AFG2A, SIPA1L3, SLC22A23, SLC2A1, SLC4A11, SLC7A8, SMARCC2, SOBP, SRFBP1, STK40, SV2A, SYNPO2, TANGO6, TEK, TFEC, TIE1, TMCC2, TNPO2, TPCN2, TRIM37, TRRAP, TUBGCP6, TUT4, UBR4, USP34, VGLL4, WDR19, WFIKKN2, XKR6, ZMIZ1, ZNF398

Column: 41598_2022_27273_MOESM1_ESM.docx-1-ZNF804B
Caption: We identified 8**1**  Supplementary Tables
Genes (31): CFAP43, SIPA1L2, SLC22A2, SLC26A7, SLC45A4, SLC7A3, SMARCC1, SNX14, SPATA2, SRF, STK10, SUSD2, SYNM, TANC2, TECTA, TEX10, TICRR, TMCC1, TNIK, TP53BP1, TRIM33, TRPV3, TTN, UBR2, USP19, VCPIP1, WDHD1, XIRP2, ZC3H13, ZHX1, ZNF277

Column: 41598_2022_27273_MOESM1_ESM.docx-1-ZNF786
Caption: We identified 8**1**  Supplementary Tables
Genes (31): SIN3B, SLC17A8, SLC26A5, SLC40A1, SLC7A14, SMARCA4, SNW1, SPATA18, SREBF2, STAT6, SUPT5H, SYNJ2, TAGAP, TECPR2, TET3, THSD7B, TMC3, TNC, TP53, TRIM28, TRPV1, TTLL9, UBR1, UPF3B, VCL, WDFY3, WDR72, XAB2, ZBTB40, ZFYVE28, ZNF236

Column: 41598_2022_27273_MOESM1_ESM.docx-1-ZNF711
Caption: We identified 8**1**  Supplementary Tables
Genes (31): SIM2, SLC17A7, SLC25A31, SLC39A5, SLC6A9, SMARCA2, SNRNP35, SPATA16, SRCAP, STAG3, SUPT16H, SYNJ1, TAF6, TCFL5, TET2, THSD7A, TMC2, TMX3, TOPORS, TRIM2, TRPS1, TTLL12, UBP1, UNCX, VCAN, VWF, WDR7, WWP2, ZBTB4, ZFYVE1, ZNF217

Column: 41598_2022_27273_MOESM1_ESM.docx-1-ZNF704
Caption: We identified 8**1**  Supplementary Tables
Genes (31): SIK3, SLC13A3, SLC25A15, SLC39A4, SLC6A8, SLU7, SNRNP200, SP1, SPTBN4, STAB2, SUN1, SYNGAP1, TAF1, TCF20, TEP1, THNSL2, TLR9, TMTC2, TOPBP1, TREH, TRPM4, TTC3, UBN2, UNC5B, UTRN, VWCE, WDR62, WWC1, ZBTB20, ZFP64, ZNF205

Column: 41598_2022_27273_MOESM1_ESM.docx-1-ZNF609
Caption: We identified 8**1**  Supplementary Tables
Genes (31): SIK2, SLC13A2, SLC25A12, SLC38A5, SLC6A12, SLIT3, SND1, SOS1, SPTBN1, STAB1, STXBP5L, SYNE2, TACC2, TBX3, TENM4, THBS4, TLN1, TMPRSS9, TOP2B, TRAPPC9, TRPM2, TTC29, UBE2O, UNC13B, UTP6, VPS8, WDR6, WRN, ZBTB18, ZFP37, ZNF142

Column: 41598_2022_27273_MOESM1_ESM.docx-2-SIDT2
Caption: We identified 8**1**  Supplementary Tables
Genes (16): NECTIN2, PREX2, PRR15L, PTPN14, RAG1, RASA1, RBM33, RFX5, RNF10, RPS9, RYR2, SCAPER, SCNN1G, SEC61A2, SERINC3, SGIP1

Column: 41598_2022_27273_MOESM1_ESM.docx-2-SHPRH
Caption: We identified 8**1**  Supplementary Tables
Genes (16): PREX1, PRR14, PTPDC1, PUM1, RAE1, RAPGEF1, RBM28, RFX4, RLF, RPS6KA5, RYR1, SCAF4, SCNN1B, SEC31B, SERINC2, SFSWAP

Column: 41598_2022_27273_MOESM1_ESM.docx-2-SHMT1
Caption: We identified 8**1**  Supplementary Tables
Genes (16): PRDM15, PRPH, PTGS2, PTPRT, RAD54L2, RAP1GAP2, RBM26, RFT1, RIN1, RPS6KA4, RUSC2, SBNO2, SCN8A, SEC24B, SEPTIN6, SF3B2

Column: 41598_2022_27273_MOESM1_ESM.docx-2-SHISA6
Caption: We identified 8**1**  Supplementary Tables
Genes (16): PRDM10, PRPF8, PTDSS1, PTPRS, RAD54B, RANBP3, RBM20, REV3L, RILPL1, RPS6KA2, RUNX1T1, SBF2, SCN5A, SEC23IP, SEPTIN3, SETX

Column: 41598_2022_27273_MOESM1_ESM.docx-2-SHANK2
Caption: We identified 8**1**  Supplementary Tables
Genes (16): PPTC7, PRPF40A, PTCD3, PTPRK, RABGAP1L, RANBP17, RBL2, RETSAT, RIF1, ROCK2, RUNDC1, SBF1, SCN4A, SEC23B, SEMA6A, SETD5

Column: 41598_2022_27273_MOESM1_ESM.docx-2-SHANK1
Caption: We identified 8**1**  Supplementary Tables
Genes (16): PPP1R9A, PRMT5, PSTPIP1, PTPRJ, RABGAP1, RALGPS1, RBBP6, RERE, RICTOR, ROCK1, RSF1, SART3, SCN2A, SDK1, SEMA5A, SETD2

Column: 41598_2022_27273_MOESM1_ESM.docx-2-SH3RF1
Caption: We identified 8**1**  Supplementary Tables
Genes (16): PPOX, PRL, PSME4, PTPRG, RABEP2, RALGAPB, RASSF7, REPS1, RHOBTB2, ROBO3, RRP8, SAMD4B, SCN1A, SDHA, SEMA4G, SETD1B

Column: 41598_2022_27273_MOESM1_ESM.docx-2-SH3PXD2B
Caption: We identified 8**1**  Supplementary Tables
Genes (16): PPM1L, PRKG2, PSMD9, PTPRF, R3HDM2, RALGAPA1, RASGRF2, RELN, RHBDF2, ROBO1, RREB1, SAFB, SCN11A, SDF2, SEMA4F, SETBP1

Column: 41598_2022_27273_MOESM1_ESM.docx-2-SH3BP1
Caption: We identified 8**1**  Supplementary Tables
Genes (16): PPM1J, PRKD2, PSD, PTPN3, QSER1, RAI14, RASGRF1, RECQL, RHBDF1, RNF5, RRAS, SACS, SCN10A, SDAD1, SEMA4C, SESTD1

Column: 41598_2022_27273_MOESM1_ESM.docx-2-SGSM2
Caption: We identified 8**1**  Supplementary Tables
Genes (16): PPIP5K2, PRKAA2, PRSS16, PTPN23, QDPR, RAI1, RASAL2, RC3H2, RGL3, RNF220, RPTOR, RYR3, SCARA5, SCYL1, SECISBP2L, SERPINB13

Column: 41598_2022_27273_MOESM1_ESM.docx-3-2
Caption: We identified 8**1**  Supplementary Tables
Genes (33): LAMA1, LETM1, LOXHD1, LRP2, MADD, MAP4K1, MAST3, MCRS1, MEGF6, MICALL1, MMUT, MPPED1, MYH4, MYO1F, NADSYN1, NCOA7, NEIL3, NFIX, NPNT, NTAN1, NUP98, OPRM1, PAQR7, PCDHA9, PDE1C, PFKFB4, PHKG1, PIKFYVE, PLA2G4D, PLEKHA4, PLXNA4, POLD1, PPIL2

Column: 41598_2022_27273_MOESM1_ESM.docx-3-4
Caption: We identified 8**1**  Supplementary Tables
Genes (33): L3MBTL2, LENG8, LONP1, LRP1B, MACF1, MAP3K9, MAST2, MCM8, MEGF11, MICAL3, MPP2, MUSK, MYH2, MYO1A, NAA15, NCOA6, NEDD4, NFIB, NPHP3, NRXN3, NUP43, OPRL1, PAPPA, PCDH12, PDE1B, PFKFB3, PHKA1, PIK3R5, PKP4, PLEKHA1, PLXNA3, POLA1, PPFIA4

Column: 41598_2022_27273_MOESM1_ESM.docx-3-2_1
Caption: We identified 8**1**  Supplementary Tables
Genes (33): KTN1, LDLR, LMTK2, LRP1, LYST, MAP3K6, MAST1, MCM5, MED6, MIB2, MMS22L, MTSS1, MYH14, MYO18B, MYOT, NCKAP1L, NEB, NFIA, NPBWR1, NRXN2, NUP214, OPHN1, PAN3, PCBP4, PDCD11, PFAS, PHIP, PIK3CD, PKNOX2, PLEC, PLXNA2, PODN, PPARGC1B

Column: 41598_2022_27273_MOESM1_ESM.docx-3-4_1
Caption: We identified 8**1**  Supplementary Tables
Genes (33): KRT75, LDB3, LMOD3, LRFN4, LSM14B, MAP3K10, MASP1, MCM3AP, MED23, MIA3, MMP27, MTMR2, MYH13, MYO18A, MYOM2, NCF4, NDUFV1, NFATC4, NONO, NRXN1, NUP205, OLFML2A, PAK6, PC, PCYT1A, PES1, PHF21B, PIGZ, PKN3, PLD1, PLXDC2, POC1A, POU2F1

Column: 41598_2022_27273_MOESM1_ESM.docx-3-2_2
Caption: We identified 8**1**  Supplementary Tables
Genes (33): KRT6B, LBX1, LMO7, LRBA, LRRN2, MAP1B, MARK3, MCM2, MED13, MGA, MLXIPL, MTMR11, MYH11, MYO10, MYOM1, NCAM2, NDUFB7, NFATC2, NOL6, NRP2, NUP188, OGDH, P4HA2, PBRM1, PCSK7, PDZRN3, PHF14, PIGT, PKD1, PLCH1, PLS1, PNPLA6, POLR3B

Column: 41598_2022_27273_MOESM1_ESM.docx-3-2_3
Caption: We identified 8**1**  Supplementary Tables
Genes (33): KRT35, LATS1, LMBRD1, LPIN3, LRRN1, MAP1A, MARK2, MBTPS2, MED12L, MLXIP, MTG2, MYH10, MYLK2, MYOF, NBR1, NDUFA7, NFATC1, NMUR2, NRP1, NUDT22, ODF1, OVGP1, PAXIP1, PCNX4, PDXP, PHC3, PIGA, PITRM1, PLCE1, PLOD3, PMPCB, POLR3A, SLC33A2

Column: 41598_2022_27273_MOESM1_ESM.docx-3-2_4
Caption: We identified 8**1**  Supplementary Tables
Genes (33): ADGRL2, KRT24, LAMB2, LIPG, LRRC4B, MAN2B1, MAPT, MBTD1, MED12, MFGE8, MLH1, MSN, MYCN, MYLK, MYOCD, NBAS, NDST1, NFAT5, NME7, NRDE2, NUDT14, OBSCN, OTOF, PAX7, PCM1, PDPR, PHC2, PIEZO2, PITPNM3, PLCB4, PLIN5, PMEL, POLR1B

Column: 41598_2022_27273_MOESM1_ESM.docx-3-2_5
Caption: We identified 8**1**  Supplementary Tables
Genes (33): ADGRL1, KRT19, LAMB1, LINGO1, LRP6, MAN2A1, MAPKBP1, MBD6, MECOM, MEX3B, MIPEP, MRPS18B, MYCBP2, MYH8, MYO5C, NAV3, NDRG4, NFASC, NLGN1, NRCAM, NUAK1, NYAP2, OSBPL11, PARS2, PCLO, PDK2, PHC1, PHLPP2, PITPNM2, PLCB3, PLEKHH2, PLXND1, POLG

Column: 41598_2022_27273_MOESM1_ESM.docx-3-2_6
Caption: We identified 8**1**  Supplementary Tables
Genes (33): KRT12, LAMA3, LIG3, LPAR3, LRP5, MAN1C1, MAPK7, MATN4, MDN1, MEIS3, MINK1, MROH7, MYBPC3, MYH7, MYO5B, NAV2, NDRG1, NEUROD2, NID2, NRAP, NTRK3, NYAP1, OS9, PARP14, PCED1A, PDIA6, PGM5, PHLPP1, PITPNM1, PLCB1, PLEKHG3, PLXNC1, POLE

Column: 41598_2022_27273_MOESM1_ESM.docx-3-2_7
Caption: We identified 8**1**  Supplementary Tables
Genes (33): KRIT1, LAMA2, LGI2, LOXL4, LRP4, MAGI3, MAP7D1, MAST4, MDC1, MEGF8, MIDN, MPRIP, MYBPC1, MYH6, MYO5A, NAV1, NCOR1, NEURL4, NHS, NPR3, NTRK1, NXF1, OR2D3, PARD3, PCDHB13, PDE4A, PFKP, PHLDB1, PIR, PLB1, PLEKHA6, PLXNB1, POLDIP3

Column: 41598_2022_27273_MOESM1_ESM.docx-4-4
Caption: We identified 8**1**  Supplementary Tables
Genes (63): ADGRF4, ANAPC4, ANO5, APBA1, APP, ARHGEF18, ARSF, ATAD2, ATP1A3, ATRNL1, BCAS1, BICC1, BICRAL, BSN, CACNA1I, CAMKV, CBY1, CCSER2, CDH24, CEP290, CFAP20DC, CHMP5, CLCN2, CMKLR1, COL11A2, COL6A3, CSMD1, CUL7, DAGLA, DDX47, DHDDS, DICER1, DLK2, DNAH3, DNM1, DOCK8, DSCAM, EEF2K, EML2, EPHA7, ESRP1, FAM149B1, FAT3, FEM1A, FKBP15, FRMPD4, GALC, GFI1B, GRHL3, GSTO1, HDHD2, HIPK2, HNRNPUL2, HSPG2, INPP5B, IQSEC1, JAKMIP1, KCMF1, KDM5A, KIF20B, KLHL12, KPTN, MINAR1

Column: 41598_2022_27273_MOESM1_ESM.docx-4-2
Caption: We identified 8**1**  Supplementary Tables
Genes (63): ADGRG5, ANAPC2, ANLN, APAF1, APOM, ARHGEF17, ARPP21, ASXL1, ATP1A2, ATRN, BCAN, BFSP1, BSDC1, C2CD5, CACNA1G, CAMK1, CBLB, CCNJL, CDH23, CELSR3, CHFR, CLCA2, CLUH, COL11A1, COL5A2, CROT, CUL4B, DAG1, DDX27, DHCR24, DIAPH3, DLGAP4, DNAH2, DNER, DOCK7, DRP2, EEF1D, EMC1, EPG5, ERI3, FAM13B, FAT2, FBXW8, FIP1L1, FREM1, GABRR1, GCN1, GLS2, GRHL2, GSE1, HDAC9, HIPK1, HNRNPUL1, HSPA9, ICE1, IMPG2, IQGAP3, ITSN2, KAT8, KDM2A, KIF1C, KLHDC1, KPNA7

Column: 41598_2022_27273_MOESM1_ESM.docx-4-2_1
Caption: We identified 8**1**  Supplementary Tables
Genes (63): AMOTL2, ANKS1A, AP4M1, APOB, ARHGEF12, ARPC2, ASTN1, ATP10A, ATRIP, BAZ2A, BEND4, BRWD1, CACNA1F, CALR3, CBL, CCDC88C, CDH1, CELSR1, CFAP61, CHD9, CLCA1, CLTCL1, CNTNAP4, COL4A5, CREBBP, CUBN, CYTH2, DDX19A, DGKD, DIAPH2, DLGAP1, DNAH12, DNAJC1, DOCK3, DRGX, E2F8, ELMO2, EPB41L4B, ERGIC1, F8, FASN, FBXO31, FILIP1L, FOXP2, GABBR2, GCFC2, GLI1, GPHN, GREB1L, GRSF1, HCLS1, HHATL, HNRNPU, HSPA1L, IMMT, IQGAP2, ITSN1, KAT6B, KCTD3, KIF1B, KLC4, KMT2E, MATCAP2

Column: 41598_2022_27273_MOESM1_ESM.docx-4-2_2
Caption: We identified 8**1**  Supplementary Tables
Genes (63): ADGRB2, ALX3, ANKRD28, AP3B2, APOA5, ARHGAP9, ASPM, ATN1, ATP9B, BCORL1, BMAL1, BRPF1, CACNA1E, CAD, CASR, CCDC88A, CDCA7L, CELF5, CHD8, CLASRP, CLPTM1, CNTNAP1, COL4A4, CPOX, CTSH, CYP2S1, DDX10, DEPDC5, DHX38, DLG5, DNAH11, DNAJB9, DOCK10, DPYSL5, DYSF, ELMO1, EP400, ERCC2, ERICH3, EXPH5, FARP1, FBXO10, FILIP1, FOXP1, FZD9, GBGT1, GLE1, GPC3, GPRC5A, GRN, HCFC1, HEXA, HNF4A, HSP90AB1, IKBIP, IQGAP1, ITPR1, KANK4, KCNK5, KIAA0586, KIF13A, KIF7, KMT2D

Column: 41598_2022_27273_MOESM1_ESM.docx-4-3
Caption: We identified 8**1**  Supplementary Tables
Genes (63): ADGRV1, ALS2, ANKRD17, AP2A2, APLF, ARHGAP42, ARMC3, ASPDH, ATM, ATP9A, B4GALT5, BCOR, BRCA1, CACNA1D, CACNG1, CASKIN2, CCDC85A, CDC7, CELF2, CHD7, CKAP5, CLPB, CNTN2, COL4A3, CPB2, CTNND2, CYP11A1, DCHS1, DENND5A, DHX37, DLG4, DNAH10, DNAJB13, DOCK1, DPYSL2, DYRK1A, ELL, EP300, ERBB4, EXOC6B, FANCI, FBXL6, FHOD3, FOSB, FYCO1, GBF1, GJB5, GPBP1, GRM1, GZMA, HERC3, HMGXB3, HSP90AA1, IGDCC4, IPO8, ITGB5, KANK1, KCNJ5, KIDINS220, KIF5C, KMT2C, MARF1, NCBP3

Column: 41598_2022_27273_MOESM1_ESM.docx-4-2_3
Caption: We identified 8**1**  Supplementary Tables
Genes (62): ALPK1, ANKRD12, AP2A1, APCDD1, ARHGAP35, ARID4B, ASIC1, ATG4B, ATP8B4, B3GLCT, BCL9, BNC1, CACNA1C, CACNB3, CARHSP1, CCDC63, CDC42BPG, CELF1, CHCT1, CHD6, CILP, CLIP4, CNR1, COL4A2, CORIN, CTNNA3, CYB5R2, DCBLD1, DENND4B, DHX34, DLG1, DNAH1, DNAH9, DOC2A, DPP10, DYNC2H1, ELFN1, ENPP2, ERBIN, EXOC2, FBXL19, FHOD1, FOS, FXR2, GATAD2A, GJA5, GON4L, GPR61, GRK6, GUSB, HERC2, HMGCR, HSD11B2, IFT172, IP6K2, ITGB2, KALRN, KIF5B, KMT2B, MIGA2, RUBCN, USF3

Column: 41598_2022_27273_MOESM1_ESM.docx-4-3_1
Caption: We identified 8**1**  Supplementary Tables
Genes (60): ALOX12B, ANKRD11, AP1B1, APC2, ARHGAP20, ARID1B, ASH1L, ATG2A, ATP8A2, BCL6, BLTP2, BMS1, CACNA1B, CACNB2, CAP2, CCDC141, CDC42BPB, CEBPZ, CHD4, CIART, CLIP2, CNOT6, COL28A1, COPG1, CTIF, CWF19L2, DCAF8, DENND4A, DHX16, DLC1, DMXL2, DNAH8, DNMT3B, DPH1, DYNC1H1, EIF5B, ENOX2, EPX, EVI5L, FBN2, FGFR4, FNDC1, FURIN, GAREM1, GIPC1, GOLGA3, GPR45, GRIN3B, GUCY2F, HERC1, HMCN1, HS3ST6, IFRD1, INTS7, ITGA7, JPH2, KIF5A, KMT2A, RELCH, RIPOR2

Column: 41598_2022_27273_MOESM1_ESM.docx-4-2_4
Caption: We identified 8**1**  Supplementary Tables
Genes (63): ALK, ANK3, ANXA9, APC, ARAP3, ARID1A, ASCC3, ATF7IP, ATP5F1A, AURKAIP1, BCKDHA, BMPER, CACNA1A, CACNB1, CAMTA1, CCDC106, CCDC186, CDC42BPA, CDK12, CHD3, CHRNA7, CLEC16A, CNOT3, COL27A1, COPA, CSTF2, CUX2, DCAF5, DENND3, DHTKD1, DIP2B, DMWD, DNAH7, DNMBP, DPEP2, DUOX1, EIF3A, ENO2, EPRS1, EVI5, FBN1, FGD5, FN1, FUCA2, GAPVD1, GIGYF2, GNB3, GPR37L1, GRIK4, GTPBP2, HECTD1, HK1, HPS5, IBTK, INTS1, ITGA6, JMJD1C, KCNH5, KEL, KIF4A, KLHL40, NWD2, RIPOR1

Column: 41598_2022_27273_MOESM1_ESM.docx-4-2_5
Caption: We identified 8**1**  Supplementary Tables
Genes (62): ABTB3, ADGRG6, ALDOA, ANK2, ANXA4, APBB2, ARAP2, ARHGEF5, ASB12, ATF6, ATP2B3, ATXN7L1, BCCIP, CABP7, CACNA2D3, CAMSAP3, CCDC102A, CDC23, CDH5, CES1, CHRNA1, CLDN10, CNGB1, COL16A1, COL7A1, CSRNP1, CUX1, DBX2, DENND11, DENND1A, DHRS1, DIP2A, DMRT1, DNAAF5, DNAH6, DNM3, DOLPP1, DTX2, EHMT1, ENKUR, EPN1, ETV5, FAM3A, FBLN1, FGD3, FLNB, FTSJ3, GAPDH, GFM2, GNAO1, GRIA4, GTPBP1, HIRA, HPS4, IARS1, INSRR, ITGA2B, JARID2, KCNH1, KDM6B, KIF26B, KLHL3

Column: 41598_2022_27273_MOESM1_ESM.docx-4-2_6
Caption: We identified 8**1**  Supplementary Tables
Genes (63): ADGRA2, ALDH8A1, ANAPC5, ANO8, APBA2, ARAF, ARHGEF40, ASAP2, ATAD3A, ATP1A4, ATXN2L, BCAS3, BICD1, BLTP1, BSPRY, CA11, CACNA2D1, CAMSAP1, CC2D1A, CD200R1, CDH4, CEP350, CHPF, CLCNKA, CNGA1, COL12A1, COL6A6, CSPP1, CUL9, DAW1, DEF6, DHODH, DIDO1, DLL1, DNAH5, DNM2, DOK1, DTNB, EGFLAM, EML3, EPHB3, ESRP2, FAM169A, FAT4, FER, FLII, FRYL, GALNT3, GFM1, GNAI2, GRIA2, GTF2I, HEATR1, HIPK4, HPS3, HUWE1, INPP5J, ITGA2, JAKMIP2, KCNG1, KDM6A, KIF21A, KLHL17

Column: 41598_2022_27273_MOESM1_ESM.docx-5-2
Caption: We identified 8**1**  Supplementary Tables
Genes (7): ABCA4, ABCC5, ACAP2, ADAMTS2, ADPRHL1, AHCYL1, ALDH2

Column: 41598_2022_27273_MOESM1_ESM.docx-5-3
Caption: We identified 8**1**  Supplementary Tables
Genes (7): ABCA2, ABCC11, ACADSB, ACTN4, ADCYAP1R1, AGO2, ALDH1L1

Column: 41598_2022_27273_MOESM1_ESM.docx-5-2_1
Caption: We identified 8**1**  Supplementary Tables
Genes (7): ABCA13, ABCC1, ACACB, ACTN2, ADCY9, AGO1, ALDH18A1

Column: 41598_2022_27273_MOESM1_ESM.docx-5-2_2
Caption: We identified 8**1**  Supplementary Tables
Genes (7): ABCA12, ABCB8, ABTB2, ACSM5, ADCY6, AGFG2, AKAP8

Column: 41598_2022_27273_MOESM1_ESM.docx-5-3_1
Caption: We identified 8**1**  Supplementary Tables
Genes (7): ABCA1, ABCB6, ABR, ACSL6, ADCY3, AGBL1, AKAP11

Column: 41598_2022_27273_MOESM1_ESM.docx-5-3_2
Caption: We identified 8**1**  Supplementary Tables
Genes (7): ABAT, ABCB11, ABLIM3, ACSL4, ADCY2, AGAP2, AK9

Column: 41598_2022_27273_MOESM1_ESM.docx-5-2_3
Caption: We identified 8**1**  Supplementary Tables
Genes (7): ABCB10, ABLIM1, ACOT12, ADCY1, AFF4, AJAP1, LMTK1

Column: 41598_2022_27273_MOESM1_ESM.docx-5-2_4
Caption: We identified 8**1**  Supplementary Tables
Genes (7): AAK1, ABCB1, ABHD16A, ACOT11, ADAMTSL3, AFF3, AIRE

Column: 41598_2022_27273_MOESM1_ESM.docx-5-2_5
Caption: We identified 8**1**  Supplementary Tables
Genes (7): A1CF, ABCA8, ABCD1, ACIN1, ADAMTS9, AFAP1L1, AIDA

Column: 41598_2022_27273_MOESM1_ESM.docx-5-2_6
Caption: We identified 8**1**  Supplementary Tables
Genes (6): ABCA7, ABCC8, ACE, ADAMTS3, AFAP1, AHNAK2

Column: 41598_2022_27273_MOESM1_ESM.docx-6-Gene
Caption: We identified 8**1**  Supplementary Tables
Genes (45): ABCA4, ABCB11, ABCD1, ACAD9, AR, CASR, CHRNA4, COL4A5, COQ2, EDA, EGFR, EIF2B3, ERCC2, FBN2, FLG, GJA3, GUSB, HOGA1, INSR, JAG1, KMT2C, KRT14, LBR, LDB3, LDLR, MMUT, MYH11, NDUFS1, PAX8, PIGA, POLG, PPOX, PROK2, RAD54B, RBM20, RS1, RYR1, SCN2A, SCN4A, SCN5A, SDHA, SGCA, SPG11, SPG7, TK2

Column: 41598_2022_Article_27273.nxml--Unnamed_0
Caption: the TCGA database were compared with our screened data, and the results showed that 1**3**  Comparison of the TOP20 genes of hypopharyngeal carcinoma in the TCGA database and the samples in this researchTTNTP53ANK3UPF2MFAP3DSTC6BRCA2CD163L1MUC16ZNF831KRT85MACF1CCDC146SYT6ANO7TPORBAK-RBGRM8SLIT2
Genes (19): ANK3, ANO7, BRCA2, C6, CCDC146, CD163L1, DST, GRM8, KRT85, MACF1, MFAP3, MUC16, SLIT2, SYT6, TP53, TPO, TTN, UPF2, ZNF831
